Paper: PMC6193579
Source: Rummagene, which extracts columns of genes from supplementary tables. Genes are given as human symbols even where the study used another organism, and not in the table's order.

Column: pone.0204513.s001.xlsx-TNBCallcrinicaldata2-Histology
Caption: TNBC IM study data.(XLSX)  Click here for additional data file
Genes (5): CCL27, IDUA, LMNA, MIXL1, TNFRSF9
